Gene lists read by software from the paper's tables and supplementary files (Rummagene). Names were converted to human gene symbols, whatever the organism studied; row order is not kept.

Genes (8): MYLK, SMAD4, FBN1, NOTCH1, TGFBR2, COL3A1, MYH11, SMAD3
Column: srep33002.nxml--Gene
Caption: study, 18 variants were reclassified through the family segregation study in our patient cohort (**Table 5**)  Reclassified variantsCOL3A1FBN1MYH11MYLKNOTCH1SMAD3SMAD4TGFBR2

Paper: PMC5017237
